Paper: PMC9886283 (part 98 of 238)
Gene lists read by software from the paper's tables and supplementary files (Rummagene). Names were converted to human gene symbols, whatever the organism studied; row order is not kept.

Column: Table1.XLSX-target_module_dn_symbol-Unnamed_54
Caption: Click here for additional data file
Genes (2344): A2M AAGAB AAR2 AARSD1 AASDHPPT AATF ABCA3 ABCF3 ABHD10 ABHD11 ABHD17A ABHD4 ACAD10 ACAD8 ACADVL ACBD4 ACD ACE ACHE ACKR3 ACKR4 ACO1 ACOT9 ACP6 ACSF2 ACSL4 ACTB ACTC1 ACTN1 ACTR1A ACTR1B ACVRL1 ADA2 ADAM11 ADAM17 ADAMTS6 ADAMTSL2 ADAMTSL3 ADCY6 ADCY7 ADGRB1 ADGRB2 ADGRB3 ADGRL1 ADI1 ADISSP ADK AFG3L2 AGAP1 AGFG2 AGGF1 AGPAT4 AHNAK2 AHSA1 AIMP2 AK2 AK4 AKAP5 AKAP7 AKR1A1 AKR1B1 AKT1 AKTIP ALDH1B1 ALDH7A1 ALDH8A1 ALDH9A1 ALDOA ALG6 ALOX5 ALPK1 AMD1 ANAPC15 ANGEL1 ANGPT1 ANGPT2 ANKEF1 ANKRA2 ANKRD26 ANO2 ANP32A ANP32B ANXA3 ANXA4 ANXA5 ANXA6 ANXA7 AP1M2 AP1S2 AP2S1 AP3B2 AP4E1 AP4S1 AP5Z1 APBA3 APEX1 APH1B APIP APLNR APOBR APOL2 AQP7 ARF3 ARFGAP2 ARFIP2 ARG2 ARGLU1 ARHGAP1 ARHGAP19 ARHGAP44 ARHGDIA ARHGDIG ARHGEF15 ARHGEF2 ARHGEF40 ARHGEF5 ARID3A ARID3B ARL1 ARL15 ARL4C ARL6IP4 ARL6IP5 ARL8B ARMCX4 ARNT2 ARPC1B ARPC5L ARPP19 ARPP21 ARRB2 ARSF ASAP2 ASB1 ASB7 ASCC3 ASF1B ASGR1 ASH2L ASIC2 ASNSD1 ASPH ASPHD1 ASPM ASPN ASS1 ATAD3A ATF1 ATF4 ATG101 ATG13 ATG2A ATG9A ATIC ATMIN ATP13A2 ATP2C2 ATP5MC1 ATP5ME ATP5MF ATP5MG ATP5MJ ATP5PD ATP6AP2 ATP6V0B ATP6V0E1 ATP6V1D ATP6V1E1 ATP8B2 ATR ATRAID ATXN1 AUNIP AURKA AURKB AZGP1 B3GNT3 B4GAT1 B9D2 BACH1 BAG3 BAG4 BAG5 BANF1 BASP1 BATF3 BAX BAZ1B BBIP1 BBS10 BCAS1 BCAS3 BCL10 BCL11A BCL2L11 BCL2L2 BCL3 BCL7B BCL9 BDH1 BDH2 BECN1 BGN BIK BLMH BLTP1 BLTP2 BLVRA BLZF1 BMI1 BMP1 BMP7 BMS1 BMX BNC1 BNIP3 BNIP3L BOLA1 BORCS6 BRCA1 BRD3 BRD8 BRF2 BRIX1 BRMS1 BRPF1 BRWD1 BTBD1 BTBD2 BTBD8 BTN2A2 BTN3A3 BUB1 BUB1B BUD23 C11orf58 C17orf75 C1D C1QA C1RL C2CD5 C3AR1 C3orf18 C5orf15 CA2 CACNA1C CACNA1D CACNA2D2 CACNG4 CAD CALCOCO1 CAMK1D CAMLG CAMP CAMSAP2 CANT1 CANX CAPG CAPN11 CAPN5 CAPNS1 CAPRIN1 CAPZA2 CARF CARHSP1 CASC3 CASK CASP3 CASP4 CASQ1 CAST CAT CAVIN1 CBLC CBX3 CCDC177 CCDC57 CCDC6 CCDC85B CCDC9 CCDC90B CCDC91 CCIN CCL23 CCL8 CCN1 CCN5 CCNA2 CCNB1 CCNB2 CCND1 CCNF CCNJ CCNJL CCNL2 CCR1 CCT3 CCT4 CCT5 CCT6A CCT7 CD151 CD163 CD1E CD209 CD320 CD3E CD47 CD74 CD79B CD9 CD93 CD99 CDC123 CDC14B CDC25A CDC25B CDC25C CDC27 CDC42 CDC6 CDCA3 CDCA4 CDCA8 CDCP1 CDH1 CDH2 CDH5 CDH8 CDH9 CDIP1 CDK1 CDK11A CDK19 CDK4 CDK5R2 CDK5RAP2 CDK8 CDKL1 CDKN1A CDKN2B CDKN3 CDR2 CDT1 CEBPB CEBPG CELF3 CELSR2 CEMIP2 CENPA CENPC CENPF CENPN CENPU CEP104 CEP164 CEP192 CEP295 CEP350 CEP57 CEP63 CEP68 CEP72 CETN2 CFAP410 CFAP45 CFAP69 CHAF1B CHD3 CHD5 CHEK2 CHFR CHL1 CHMP4A CHORDC1 CHPF CHPF2 CHST2 CHUK CIC CINP CKAP2 CKAP4 CKB CKS1B CKS2 CLASP1 CLDN10 CLDN8 CLEC16A CLEC2D CLEC3B CLIC4 CLIC5 CLIP3 CLIP4 CLMN CLSTN3 CLTB CLTC CLTCL1 CLUL1 CMA1 CMC2 CMPK1 CNDP2 CNGA1 CNIH3 CNKSR1 CNNM2 CNNM4 CNOT6 CNOT7 CNP CNTLN COA1 COA7 COG2 COG5 COG7 COL1A1 COL4A1 COL4A4 COL9A2 COLGALT1 COMMD4 COMMD8 COPB2 COPS8 COPZ1 CORO1B CORO2A CORT COTL1 COX10 COX15 COX6A1 COX6B1 COX7A1 COX7C COX8A COXFA4 CP CPA4 CPNE1 CPNE3 CPSF1 CPSF4 CPT1A CRABP2 CREG1 CRELD2 CRHR1 CRK CROCC CRTAP CRYBG2 CRYZ CRYZL1 CSDC2 CSE1L CSF1R CSGALNACT2 CSK CSNK1A1 CSNK1G1 CSNK2A2 CSRP1 CST3 CSTF1 CTLA4 CTNNBIP1 CTNND1 CTPS1 CTSC CTSF CTSL CUL9 CUX2 CWC25 CXADR CXCL10 CXCR6 CYB5R4 CYBA CYBC1 CYC1 CYFIP2 CYLD CYP19A1 CYP2C18 CYP2R1 CYP4F11 CYP51A1 CYTH2 DAG1 DALRD3 DAP DAP3 DAPK1 DAPK2 DARS2 DBF4 DBF4B DBNDD1 DCAF11 DCK DCLK2 DCN DCTN3 DCTPP1 DCUN1D1 DCXR DDAH1 DDB1 DDHD2 DDR1 DDX10 DDX11 DDX18 DDX39A DDX42 DDX43 DDX46 DDX50 DECR1 DEK DELE1 DENND2A DENND4C DENR DEPP1 DEPTOR DERA DFFA DGCR8 DHCR24 DHDDS DHFR DHRS11 DHRS12 DHX15 DIMT1 DIP2A DIPK1A DIPK2B DIRAS3 DKK3 DLD DLEC1 DLG1 DLGAP5 DMAC2 DNAAF5 DNAH6 DNAI4 DNAJA1 DNAJA3 DNAJB5 DNAJC1 DNAJC17 DNAJC2 DNAJC24 DNAJC8 DNAL4 DNASE1 DNASE2 DNM1 DNM1L DNMT3A DNPH1 DOK2 DOLK DONSON DPF2 DPM3 DPYSL2 DRAP1 DSC2 DSCAM DTL DTYMK DUOX2 DUSP11 DUSP14 DUSP3 DUSP4 DUSP5 DYNC1LI2 DYNC2H1 DYNLL1 DYNLT3 DYRK1A DYRK1B DYRK3 EBNA1BP2 EBP ECE1 ECH1 ECHS1 ECT2 EDEM1 EDF1 EDN1 EEF1A1 EEF1A2 EFCAB14 EFHD2 EGLN1 EHBP1 EHMT1 EHMT2 EIF3B EIF3L EIF4B EIF4EBP1 EIF4H EIF5 EIF6 ELAVL1 ELK1 ELL2 ELOVL5 ELP1 EML4 EMP3 ENO1 ENOSF1 ENOX2 ENPP2 ENTPD1 ENTPD7 EPB41L2 EPB41L4A EPHA2 EPHA4 EPHB4 EPN3 EPOR EPRS1 ERBB2 ERCC6L ERI2 ERLIN1 ERO1A ERP44 ESD ESRRA ESYT1 ETFB EVI2A EXO1 EXOSC2 EXOSC5 EXPH5 EXT1 EXT2 EXTL3 EYA1 EZH2 F10 F2RL1 FA2H FABP5 FADS1 FADS3 FAF1 FAM110D FAM111A FAM114A2 FAM117A FAM120A FAM20B FAM216A FAM222B FAM50A FANCA FANCI FAT2 FBL FBLN1 FBLN2 FBXL7 FBXW7 FCER1G FCGR2B FCN1 FCRL2 FDFT1 FDPS FEM1B FEN1 FES FEZF2 FFAR3 FGD1 FGD2 FGD6 FGR FH FHL2 FHOD3 FIBP FIRRM FIS1 FKBP1A FKBP3 FKBP8 FKBPL FKTN FLAD1 FMO1 FMO4 FMO5 FN1 FOSB FOSL1 FOXF2 FOXM1 FOXO3 FRAT2 FRG1 FRYL FST FUT1 FXYD5 FXYD6 FZD3 FZD9 G3BP2 G6PC3 GAA GABARAPL2 GABBR1 GABBR2 GABPB1 GABRA1 GABRA4 GABRG3 GADD45A GADD45B GALE GALNT1 GALNT10 GALNT6 GAN GANAB GAS2 GAS6 GATD3 GATM GBP2 GCA GCHFR GCK GCKR GDAP1 GDF15 GDI2 GEMIN4 GET1 GFAP GFPT1 GFRA2 GFUS GGCT GGNBP2 GGT5 GHITM GID4 GIMAP6 GINS3 GIPC2 GJA1 GJA5 GJB1 GJB3 GLB1 GLG1 GLOD4 GLRX5 GLT8D2 GMFG GMNN GMPPA GNA13 GNAI2 GNAS GNB1L GNE GNG12 GNG3 GNPDA1 GOLGA1 GOLGA2 GOLGA4 GOLGA7 GOLPH3 GOLPH3L GOLT1B GOSR2 GPATCH2L GPATCH3 GPC4 GPI GPR132 GPR143 GPR161 GPR20 GPR22 GPR3 GPR37L1 GPR4 GPRASP1 GPRC5A GPRC5B GPT GRB2 GRB7 GRIA4 GRIK1 GRIK4 GRK4 GRM3 GRN GRSF1 GRTP1 GRWD1 GSAP GSK3B GSS GSTO1 GTF2A2 GTF2E2 GTF2H5 GYG1 GYG2 GZMK H1-2 H2AZ1 H2BC11 H2BC12 H2BC9 HAAO HACL2 HADH HADHA HAPLN2 HAT1 HAUS4 HAX1 HBP1 HCLS1 HDAC1 HDAC2 HDAC6 HDGF HDHD3 HEBP1 HERC4 HEXA HGF HIC2 HIF3A HIGD1A HIGD2A HJURP HK1 HLTF HLX HMG20B HMGA1 HMGCR HMGCS1 HMGN1 HMGN2 HMGXB3 HMMR HNMT HNRNPA1 HNRNPA2B1 HNRNPA3 HNRNPAB HNRNPD HNRNPK HNRNPL HOXA10 HOXA2 HOXA3 HOXB2 HOXB7 HOXC8 HOXD9 HP1BP3 HPSE HR HRAS HRC HROB HS2ST1 HS3ST3A1 HSBP1 HSD11B2 HSD17B10 HSD17B11 HSDL2 HSF1 HSP90B1 HSPA14 HSPA4 HSPA6 HSPA8 HSPA9 HSPB1 HSPBP1 HSPD1 HSPE1 HTATSF1 IBTK ICA1 ICMT IDH3B IDI1 IDS IDUA IER2 IER3 IFIT5 IFITM1 IFNAR1 IFRD2 IFT140 IFT52 IGBP1 IGF1 IGF2BP3 IGF2R IGFBP6 IGSF3 IKBKG IKZF3 IL10RA IL11RA IL17B IL1A IL1RN IL27RA IL2RA IL36R IL36RN IL7 ILF2 ILK IMPA1 IMPACT IMPDH1 IMPDH2 INAVA ING2 ING4 INPP1 INPP4A INPP5B INTS1 INTS9 IPPK IQGAP1 IQGAP2 IRAK1 IRF2 IRF6 IRF9 IRX4 IRX5 ISOC1 ISYNA1 ITGA6 ITGA7 ITGAE ITGB1BP1 ITGB5 ITGB7 ITIH2 ITPR2 JADE1 JAK2 JCAD JHY JMJD4 JMJD6 JOSD1 KARS1 KAT2A KAT5 KAT6A KAT7 KBTBD11 KBTBD2 KCMF1 KCND2 KCNH6 KCNK10 KCNK2 KCNK3 KCNMB2 KCTD13 KDELR3 KDM1A KDM2A KDM4B KDM4C KDM6A KDM6B KDM7A KEAP1 KHDC4 KHDRBS1 KHK KIF11 KIF17 KIF18B KIF1A KIF20A KIF21B KIF2C KIFBP KIFC1 KIN KIRREL1 KITLG KLC1 KLF13 KLF7 KLHDC10 KLHDC2 KLHL25 KLHL29 KLHL3 KLK1 KMT5A KPNA2 KRT10 KRT23 KTN1 L3MBTL1 LACTB2 LAG3 LAGE3 LAIR1 LAMC3 LAMP1 LAMTOR5 LANCL1 LAP3 LARP4 LAX1 LBR LCK LCOR LCP1 LDB3 LDLRAD4 LDOC1 LEMD3 LEP LFNG LGALS1 LGALS3 LGMN LGR5 LHCGR LHX2 LIG1 LIG3 LILRB1 LILRB4 LIMA1 LIMCH1 LIMK2 LIMS2 LIN37 LMBR1L LMBRD1 LMCD1 LMNB1 LMO2 LMOD1 LNPEP LPGAT1 LPIN2 LRCH3 LRIF1 LRIG2 LRP10 LRRC14 LRRC2 LRRC32 LRRC47 LRRC59 LRRFIP2 LRRK1 LRRN2 LSM2 LSM3 LSM4 LSM5 LSM6 LTB LTBR LUC7L LUZP2 LYPLA1 LYRM1 LYVE1 MACF1 MAGED1 MAGEH1 MAGEL2 MAN1A1 MAN2C1 MANBA MAP1B MAP2K2 MAP3K4 MAP3K7CL MAP6D1 MAPK1 MAPK10 MAPK8 MAPK8IP2 MAST1 MAST3 MATK MBD1 MBOAT7 MBP MC4R MCCC2 MCF2L MCM10 MCM2 MCM3 MCM7 MCM9 MCTS1 ME1 MEAF6 MED21 MED9 MEGF8 MELK MEOX2 MEST METAP1 METAP2 METTL8 MEX3D MFAP5 MFF MFGE8 MFSD1 MGA MGAT3 MGAT4B MGRN1 MGST3 MICA MICALL1 MID2 MIER2 MIF MKKS MKS1 MLEC MLH3 MLLT11 MLPH MMD MMP12 MMP2 MMP24 MMP27 MMP28 MMP9 MMUT MNDA MOB1A MOCS1 MORF4L2 MOSPD1 MOSPD2 MPHOSPH6 MPP2 MPST MPZL1 MRM2 MRM3 MRPL12 MRPL16 MRPL19 MRPL20 MRPL24 MRPL35 MRPL39 MRPL42 MRPL58 MRPS11 MRPS12 MRPS15 MRPS18B MRPS2 MRPS27 MRPS33 MRPS34 MRPS7 MS4A1 MS4A4A MSL2 MSN MSR1 MSRA MT1X MTAP MTERF4 MTFR1 MTG1 MTHFD2 MTMR1 MTMR11 MTMR3 MTMR4 MTNAP1 MTPAP MTSS1 MVB12B MXI1 MYBL1 MYBL2 MYBPH MYC MYCBP MYCBP2 MYH10 MYH9 MYL12A MYO15B MYO5C MYO6 MYO9A MYOM1 MZB1 MZT2A N4BP1 N4BP3 NAA10 NACA NALF2 NAT10 NBEA NBEAL2 NCAM1 NCAPG2 NCDN NCF2 NCK2 NCKIPSD NCOA3 NCS1 NDC1 NDOR1 NDUFA3 NDUFA6 NDUFAF1 NDUFAF3 NDUFAF4 NDUFB1 NDUFB6 NDUFS2 NDUFS8 NEB NEBL NELFB NET1 NEUROD2 NF2 NFASC NFATC2IP NFKB1 NFKB2 NFKBIL1 NHERF2 NHLRC2 NIPSNAP1 NIPSNAP3B NIT2 NKX2-2 NKX3-1 NLE1 NLGN4Y NME4 NNAT NNT NOC3L NOCT NOL6 NOL8 NOP14 NOP16 NOP56 NOTCH1 NOTCH4 NPC2 NPDC1 NPEPL1 NPEPPS NPHP4 NPR2 NPTX2 NR2C2 NR2F6 NR3C2 NR4A3 NR5A2 NRAS NRCAM NRG1 NRGN NRIP1 NRSN2 NRTN NSD2 NSFL1C NT5DC2 NUCB1 NUCKS1 NUDT13 NUP153 NUP188 NUP37 NUP54 NUP62 NUP85 NUP88 NUP93 NUSAP1 NVL NXN OCEL1 OGFOD2 OGFOD3 OIP5 OLA1 OLFML1 OLR1 OMD ORAI3 ORC2 ORMDL2 OSBPL10 OSMR OSTM1 OTUB2 OTUD4 OVOL1 OXA1L OXSM OXSR1 P2RX7 P4HB PA2G4 PABPC1 PACC1 PACS1 PAFAH1B1 PAFAH1B3 PAFAH2 PAK1IP1 PAK3 PAK4 PAN2 PAQR3 PARD3 PARL PARN PARP1 PARP2 PARP3 PARP4 PARVA PATJ PATZ1 PAX3 PAXIP1 PCBD1 PCDH1 PCDH12 PCDH17 PCDH9 PCDHA9 PCDHB3 PCDHGC3 PCGF3 PCLAF PCM1 PCMT1 PCNA PCNT PCSK2 PCYOX1L PCYT1B PDCD5 PDCD6IP PDE6B PDE7B PDE8A PDE9A PDGFA PDGFC PDHB PDHX PDIA4 PDIA5 PDK2 PDK3 PDLIM3 PDS5A PDSS1 PDZD7 PEA15 PEX1 PEX10 PEX14 PFAS PFKP PFN1 PGAM1 PGAP3 PGD PGGHG PGLS PGM1 PGM3 PGPEP1 PGRMC1 PHB1 PHB2 PHC3 PHF20 PHF20L1 PHGDH PHKG2 PI4K2A PI4KA PIAS4 PIGK PIGO PIGT PIK3C2B PIK3CA PIK3R1 PIK3R4 PIK3R5 PIM1 PIN1 PIP4K2C PIPOX PITPNM1 PITRM1 PJA1 PKD2 PKMYT1 PKN1 PLA2G12A PLA2G15 PLA2G2A PLA2G4A PLA2G5 PLA2G6 PLAUR PLCH1 PLEC PLEK PLEKHA6 PLEKHF1 PLEKHM1 PLIN2 PLK1 PLK4 PLOD2 PLOD3 PLPPR4 PLS1 PLS3 PLSCR3 PLVAP PLXNA3 PLXNB3 PML PMM2 PMS1 PNKP PNMA2 PODXL2 POGLUT1 POLA2 POLD3 POLE POLH POLR1D POLR2A POLR2D POLR2G POLR2I POLR2L POLR3G POLR3K POMP POP4 PORCN PPA1 PPA2 PPARD PPARGC1A PPAT PPIC PPIE PPIF PPIH PPP1R11 PPP1R14B PPP1R17 PPP2R3B PPP2R3C PPP2R5B PPP2R5E PPP3CB PPP4R2 PRAMEF10 PRDM10 PRDX3 PREP PRIM1 PRKAB1 PRKACA PRKAG1 PRKAG2 PRKCA PRKCI PRKCSH PRKCZ PRKDC PRKG1 PRKN PRMT1 PRODH PRODH2 PROZ PRPF19 PRPF31 PRPF4 PRR16 PRR7 PRRC1 PRRX1 PRSS23 PRSS53 PRUNE1 PRUNE2 PSAP PSAT1 PSIP1 PSMA3 PSMA4 PSMA7 PSMB2 PSMB4 PSMB6 PSMB8 PSMB9 PSMC1 PSMC6 PSMD11 PSMD12 PSMD13 PSMD14 PSMD4 PSMD8 PSMD9 PSME1 PSME2 PSME3 PSME4 PSMF1 PSMG1 PSMG2 PTBP3 PTCD2 PTCH2 PTK2 PTK2B PTP4A2 PTPA PTPN1 PTPN12 PTPN2 PTPN6 PTPRH PTPRK PTPRM PTPRN PTPRT PTPRU PUF60 PUM1 PUM2 PUS7 PWP1 PXDN PXMP2 PYCR1 PYGL QDPR QSER1 QTRT1 R3HCC1 R3HDM4 RAB11FIP2 RAB17 RAB2A RAB5A RAB5B RAB5IF RABAC1 RAD51AP1 RAE1 RAI2 RALYL RAMP2 RAN RANBP1 RANBP3 RANBP6 RAP1B RAP1GDS1 RAP2B RARG RASA1 RASA2 RASL10A RASSF7 RBBP6 RBBP7 RBBP8 RBL2 RBM10 RBM14 RBM15B RBM22 RBM25 RBM8A RBMS2 RBMX RCAN2 RCAN3 RCN1 RCN2 RCN3 RECQL RERGL RFC2 RFC3 RFNG RFTN1 RFX5 RGCC RGS20 RGS6 RHBDF2 RHOA RIBC2 RIC3 RIDA RIF1 RIT1 RLF RMI1 RMND5A RNASE1 RNASEH2A RND3 RNF10 RNF123 RNF144A RNF208 RNF216 RNF24 RNF25 RNF38 RNF41 RNF8 RNH1 RNMT RNPS1 ROR2 RORC RPA1 RPA3 RPAP2 RPH3AL RPIA RPL12 RPL13A RPL14 RPL15 RPL17 RPL18 RPL19 RPL22 RPL26L1 RPL27A RPL30 RPL31 RPL32 RPL35 RPL35A RPL36 RPL36AL RPL4 RPL41 RPL7A RPL8 RPLP1 RPLP2 RPN1 RPP30 RPP38 RPS12 RPS13 RPS15A RPS16 RPS2 RPS21 RPS24 RPS25 RPS27A RPS27L RPS29 RPS3A RPS4X RPS6KA1 RPUSD2 RRAGA RRAGB RRM1 RRM2 RRP1B RRP8 RSAD1 RSBN1 RSPH14 RSU1 RTF1 RTF2 RTRAF RUNX2 RUSC1 RUSC2 RWDD2B RXRA S100A12 S100A2 S100A5 S100A6 S1PR5 SAC3D1 SACM1L SACS SAFB SAP30BP SAT1 SCAMP3 SCAMP4 SCAND1 SCARA3 SCML1 SCN1B SCN7A SCNM1 SCNN1A SCO2 SCRN1 SDAD1 SDC1 SDC3 SDHA SDHB SDR39U1 SEC11A SEC13 SEC16A SEC24D SEC31B SEC61A1 SECISBP2L SEL1L SEMA3B SEMA3C SENP6 SEPHS1 SEPHS2 SERINC3 SERP1 SERPINB6 SERTAD3 SETBP1 SETDB1 SETMAR SF3B2 SF3B3 SF3B4 SFN SFPQ SFRP4 SFRP5 SFT2D2 SGCB SGCD SGSM3 SH2D2A SH2D3A SH3BGRL SHB SIGLEC7 SIKE1 SINHCAF SIPA1 SIPA1L1 SIRT2 SIRT4 SIRT5 SIX1 SKIC2 SKP1 SKP2 SLAMF7 SLC11A1 SLC12A2 SLC14A2 SLC15A3 SLC16A2 SLC16A4 SLC22A3 SLC24A1 SLC25A1 SLC25A15 SLC25A3 SLC25A36 SLC25A38 SLC25A44 SLC27A3 SLC29A3 SLC2A1 SLC2A3 SLC2A9 SLC30A5 SLC30A9 SLC35A2 SLC35B1 SLC38A1 SLC38A10 SLC39A4 SLC3A2 SLC41A3 SLC48A1 SLC49A3 SLC4A7 SLC52A1 SLC66A2 SLC6A11 SLC6A6 SLC6A8 SLC7A11 SLC7A5 SLCO2A1 SLCO3A1 SLCO4A1 SLIRP SLIT1 SMAD2 SMAD5 SMARCD2 SMARCE1 SMC1A SMC2 SMC4 SMCO4 SMG5 SNAP91 SNAPC1 SNAPC2 SNAPC3 SNCAIP SND1 SNIP1 SNRNP25 SNRPB SNRPB2 SNRPC SNRPD1 SNRPF SNRPG SNTA1 SNU13 SNW1 SNX24 SNX3 SNX4 SNX6 SNX7 SORBS3 SOS1 SOX12 SOX21 SOX4 SOX9 SP110 SPAG7 SPARC SPATA20 SPATA7 SPCS1 SPCS3 SPDL1 SPEG SPINT1 SPOCK3 SPON2 SPR SPRED2 SPRY1 SPRY4 SPTAN1 SPTBN2 SREK1IP1 SRF SRP14 SRP54 SRPRB SRPX SRR SRSF1 SRSF10 SRSF3 SRSF7 SS18L1 SSNA1 SSR1 SSRP1 SSX7 ST13 ST18 ST3GAL1 ST7 STAMBP STEAP1B STEAP3 STEEP1 STIM1 STIMATE STK11 STK25 STMN1 STON1 STRN STUB1 STX4 STX6 STX8 STXBP1 STYK1 SUB1 SUCLG1 SUPT16H SUPT20H SUPT7L SUPV3L1 SUSD4 SUV39H1 SUZ12 SYMPK SYNE2 SYNGR1 SYPL1 TAB2 TACC3 TADA3 TAF11 TAF1A TAF1D TAF6L TAGLN2 TAPBP TAPBPL TARS1 TARS2 TATDN2 TBC1D1 TBC1D13 TBC1D30 TBC1D4 TBC1D5 TBCE TBK1 TBL1X TBL2 TBPL1 TBR1 TBX1 TBX5 TBXA2R TCEA2 TCERG1 TCF20 TCF3 TCTN1 TDG TDP1 TDP2 TEAD3 TEAD4 TECR TENT4A TERF2IP TERT TESK1 TEX30 TFAP2A TFAP2C TFAP4 TFB2M TFDP1 TFPT TGFB2 TGFB3 TGS1 THEMIS2 THOC5 THRA THTPA TIMELESS TIMM17B TIMM23 TIMM9 TIPRL TJP1 TKFC TKT TLCD3A TLE1 TLK2 TLR3 TM6SF1 TM9SF3 TMBIM1 TMBIM4 TMCO1 TMCO6 TMED1 TMED10 TMED3 TMEFF1 TMEM109 TMEM11 TMEM127 TMEM158 TMEM160 TMEM183A TMEM259 TMEM35A TMEM40 TMEM50A TMEM53 TMEM59 TMEM80 TMEM87A TMEM97 TMEM9B TMPO TMPRSS3 TMX1 TNFRSF10B TNFSF12 TNFSF13 TNIP1 TNNT1 TOGARAM1 TOLLIP TOM1L2 TOMM22 TOMM34 TOMM70 TOP1 TOP2A TOP2B TOP3B TOP6BL TOR1A TOR4A TP53 TP73 TPBG TPCN1 TPD52 TPGS2 TPI1 TPM1 TPM4 TPMT TPP1 TPP2 TPSAB1 TPX2 TRAK2 TRAP1 TRAPPC14 TRAPPC2 TRAPPC3 TREM2 TREX2 TRIAP1 TRIB3 TRIM22 TRIM26 TRIM28 TRIM32 TRIM46 TRIP11 TRIP13 TRMT61B TROAP TRPC6 TRPV4 TSC22D1 TSEN2 TSEN34 TSGA10 TSKU TSNAX TSNAXIP1 TSPAN14 TSPAN3 TSPAN4 TSPAN6 TSR1 TST TTC1 TTC22 TTC28 TTC38 TTC4 TTI2 TTN TUBA1A TUBA1B TUBA4A TUBA8 TUBB TUBB2A TUBB2B TUBB6 TUBG1 TUFM TUG1 TWF2 TXLNA TXLNG TXNDC9 TXNL4A TYK2 TYMP TYMS TYRO3 U2AF1 U2AF2 U2SURP UAP1 UBA1 UBAC1 UBE2C UBE2D2 UBE2E1 UBE2L6 UBE2M UBE2S UBE2Z UBE3C UBFD1 UBL4A UBN1 UBR7 UBXN2B UBXN4 UCHL3 UCHL5 UFD1 UGDH UNC45A UNC5B UNG UPB1 UPF2 UPP1 UQCC1 UQCR10 UQCRC1 UQCRFS1 UQCRQ UROS USB1 USF2 USO1 USP1 USP12 USP15 USP22 USP24 USP46 USP9X UTP11 UTP18 UTP25 UTP3 UTP6 UVRAG VAC14 VAMP3 VAPA VAPB VAT1 VCL VCPIP1 VDAC1 VDAC2 VEGFA VEGFD VILL VKORC1 VOPP1 VPS35 VPS41 VPS45 VPS72 VRK1 VWA8 WAC WASHC4 WDR11 WDR19 WDR25 WDR26 WDR3 WDR6 WDR82 WHRN WNT5B WNT6 WWC1 WWC3 WWTR1 XBP1 XDH XPC XPO1 XPO6 XRCC5 YBX1 YIF1A YIPF3 YIPF4 YJU2B YOD1 YRDC YTHDF2 YWHAZ ZBBX ZBED2 ZBED4 ZBED8 ZBP1 ZBTB17 ZBTB7A ZBTB7B ZC3H11A ZC3H12A ZC3H4 ZC3H7B ZDHHC18 ZDHHC6 ZDHHC7 ZEB2 ZFHX3 ZFTRAF1 ZHX3 ZKSCAN3 ZMIZ1 ZMPSTE24 ZMYND10 ZNF112 ZNF136 ZNF154 ZNF227 ZNF232 ZNF264 ZNF268 ZNF281 ZNF282 ZNF3 ZNF304 ZNF337 ZNF343 ZNF395 ZNF408 ZNF440 ZNF446 ZNF500 ZNF506 ZNF576 ZNF580 ZNF586 ZNF593 ZNF623 ZNF654 ZNF667 ZNF675 ZNF688 ZNF710 ZNF75D ZNHIT3 ZNHIT6 ZSCAN32 ZSWIM1 ZWILCH ZWINT ZXDC
